Paper: PMC9421427
Source: Rummagene, which extracts columns of genes from supplementary tables. Genes are given as human symbols even where the study used another organism, and not in the table's order.

Column: CLT2-12-e12173-s001.docx-2-gene; CLT2-12-e12173-s001.docx-2-symbol
Caption: Groningen and Leiden Universities study of Corticosteroids in Obstructive Lung Disease (GLUCOLD) study (Table **S1**)  Supporting Information S1  Click here for additional data file
Genes (21): AHNAK, CASC3, CCDC148, CCDC80, CDC42BPA, CLDN8, COL6A3, EIF4G3, FICD, IL2RA, IRF2BP2, MTFR1L, PDGFB, RALGPS1, RNF20, SCAI, SEC61A1, SSB, TAMM41, TFDP2, TMEM106C
